Paper: PMC11427669
Gene lists read by software from the paper's tables and supplementary files (Rummagene). Names were converted to human gene symbols, whatever the organism studied; row order is not kept.

Column: 41419_2024_7090_MOESM1_ESM.pdf-2-Protein
Genes (34): ACSL4, ADAMDEC1, ADH1B, CHGA, CNTN1, DACH2, DDX27, DES, DZIP3, ELOVL5, FMO5, FTSJ3, GUCA2A, HPGDS, IPO5, ISG15, KRT75, MOGAT2, NOC2L, NUDT1, PDCD2L, PYY, RANBP6, RNASE6, SCN7A, SLC26A2, SLC2A3, SST, SULT2B1, TPPP3, TRIP13, UGT1A8, UGT2B17, VIP
